Paper: PMC12099036
Gene lists read by software from the paper's tables and supplementary files (Rummagene). Names were converted to human gene symbols, whatever the organism studied; row order is not kept.

Column: jgo-36-e45-s002.xls-jgo-36-e45-s002-Table_S2_Topological_analysis_of_the_protein-protein_interaction_network_of_POLE
Genes (104): MDM2, XRCC3, SIRT1, MCM8, MCM7, PRIM2, POLA1, RBBP8, POLD3, RPA1, BARD1, PCLAF, REV1, PMS2, MCM2, PALB2, CHTF18, DNA2, PPP5C, MCM6, XRCC1, MCM3, BRCA2, FEN1, BLM, ORC3, POLG2, RFC2, POLG, REV3L, GINS3, DMC1, RAD51C, RNASEH2A, RPA4, POLD2, POLA2, KAT5, RPA3, PRIM1, CHEK1, POLE3, ERCC1, ATF2, POLK, MCM5, MRE11, RAD51AP1, DBF4, EXO1, MAD2L2, RFC5, ORC1, WDHD1, MSH6, FANCE, POLE4, NBN, KEAP1, TIMELESS, RFC1, DSCC1, TOPBP1, RMI1, POLE, LIG3, MCM9, ORC5, RFC4, FANCM, CDC45, ORC2, MCM10, ATM, CHRAC1, TIPIN, RRM1, WRN, CCNB1, RAD51B, TOP3A, ORC4, TP53, CDK2, LIG1, MCM4, GINS1, XRCC2, MSH2, MAD2L1, CRCP, BRIP1, RMI2, MLH1, ORC6, POLD1, BRCA1, POLE2, CDC6, RAD51, GINS4, RAD50, PCNA, CDC7
